Paper: PMC9778573
Gene lists read by software from the paper's tables and supplementary files (Rummagene). Names were converted to human gene symbols, whatever the organism studied; row order is not kept.

Column: genes-13-02233.nxml--Type
Caption: SKIL, and SP3, are proposed here for the first time as GC biomarker candidates (**Table 1**)  The association of diagnostic and prognostic candidate biomarkers with gastric cancerDTL+AESATP4A−
Genes (29): AR, MMP9, SP1, NFKB1, SP3, FN1, MMP8, TRIM29, PANX1, BUB1, HDAC2, TP53, MMP1, GRK6, MMP14, CEBPZ, MMP3, PDGFRB, HPGDS, GRIK3, GRM8, NOS3, SKIL, HOXA11, HOXC8, GZF1, LIPG, SRC, NELFB
